Paper: PMC9046391
Source: Rummagene, which extracts columns of genes from supplementary tables. Genes are given as human symbols even where the study used another organism, and not in the table's order.

Column: 41598_2022_Article_10497.nxml--Off_target_gene_name
Caption: off-target effects of TALEN, we first searched the reference sequence Felis_catus_8.0 (GenBank accession number: GCA_000**1**)  Potential off-target sites of RDRS env–PPP1R9AGPC6SPRED2GRID2PDE4D
Genes (5): PDE4D, PPP1R9A, GPC6, GRID2, SPRED2
